Paper: PMC11408240
Gene lists read by software from the paper's tables and supplementary files (Rummagene). Names were converted to human gene symbols, whatever the organism studied; row order is not kept.

Column: fimmu-15-1453774.nxml-Table_1-M6A_Regulator
Genes (8): FTO, IGF2BP2, IGF2BP3, METTL14, METTL3, WTAP, YTHDF2, YTHDF3

Column: fimmu-15-1453774.nxml-Table_2-M6A_regulator
Genes (6): ALKBH5, IGF2BP2, METTL14, METTL3, YTHDC2, YTHDF2
